Paper: PMC4212579
Gene lists read by software from the paper's tables and supplementary files (Rummagene). Names were converted to human gene symbols, whatever the organism studied; row order is not kept.

Column: bmjdrc-2013-000012-s1.pdf-1-Associated
Caption: Web supplement
Genes (13): FTO, CAMK1D, IGF2BP2, SLC30A8, CDKAL1, MTNR1B, HHEX, KCNJ11, PRC1, TCF7L2, LGR5, KCNQ1, BCL11A
